Paper: PMC10899210 (part 22 of 25)
Source: Rummagene, which extracts columns of genes from supplementary tables. Genes are given as human symbols even where the study used another organism, and not in the table's order.

Column: 41537_2024_439_MOESM2_ESM.xlsx-Supplementary_Data_File_S8-Unnamed_1883
Genes (25): ASF1B, B3GLCT, C6, CDH16, CELSR1, EFNB2, FAAP20, FAM43B, GATD1, GPSM1, HS3ST2, IFT140, IL2, LAMP5, MARK1, NECTIN2, PRUNE1, SNRNP200, SPTSSB, TMEM97, TPST1, TTC9, VPS9D1, ZBTB12, ZNF213

Column: 41537_2024_439_MOESM2_ESM.xlsx-Supplementary_Data_File_S8-Unnamed_1885
Genes (22): AANAT, ATP5MC1, CAV2, CPEB3, DUSP4, EMC3, FN3K, ICOSLG, INHBB, ITGB4, LYL1, MGAT4A, NAA38, NCAM2, PER3, PLCD1, PPP3R1, RTL8B, SERPINB9, ST3GAL5, TMED8, WASHC5

Column: 41537_2024_439_MOESM2_ESM.xlsx-Supplementary_Data_File_S8-Unnamed_1887
Genes (24): ABHD17B, ADCY6, ARFGEF3, ASPA, BTBD8, CDS1, DCLRE1B, DDTL, DLG5, EFCAB14, ERICH3, ERO1A, ETNK2, F2RL2, FOXK2, KCNQ3, MDN1, MICU2, NCBP3, PCDH8, RALB, SLC14A1, SNU13, SYNC

Column: 41537_2024_439_MOESM2_ESM.xlsx-Supplementary_Data_File_S8-Unnamed_1888
Genes (24): ATAD3B, CA4, DENND5B, EMC8, ETNK2, F2RL3, FAM171A2, H2BC9, KMT5A, KRT31, LRFN1, MLXIPL, NOVA2, PFDN4, PIK3R3, PRELP, RASA2, RMC1, SLC68A1, SPART, STMN1, STS, TAC3, TSPOAP1

Column: 41537_2024_439_MOESM2_ESM.xlsx-Supplementary_Data_File_S8-Unnamed_1889
Genes (22): AKR7A2, BAMBI, BRCA1, BRMS1L, C11orf96, CACNA1A, CADM1, CCNI2, HES1, KCNN3, KCTD1, KIF26A, LTA, NES, PHLDA3, PRUNE1, RAB9B, RECQL4, RETREG1, RHPN2, RPL39L, SEMA3C

Column: 41537_2024_439_MOESM2_ESM.xlsx-Supplementary_Data_File_S8-Unnamed_1890
Genes (23): AHDC1, ASAP3, ATP8A1, CAP2, ERMP1, HERC2, HGFAC, IGF2BP1, INA, KCNIP4, KPNA6, MICU3, MPC1, MRNIP, MRO, MTCL2, NAPEPLD, NOS1AP, RBP4, RPP25L, SLC3A1, TIMP4, TPST1

Column: 41537_2024_439_MOESM2_ESM.xlsx-Supplementary_Data_File_S8-Unnamed_1891
Genes (24): ADIPOQ, ATAD3B, AZU1, BCAR1, CCDC85A, CCSER2, CHDH, DESI2, F11, FEM1A, GCN1, HIGD1B, KIF23, LRRC73, MOCS1, NIPSNAP2, NT5M, OXLD1, PKNOX1, RCE1, SLITRK5, SPAST, YEATS2, ZNF423

Column: 41537_2024_439_MOESM2_ESM.xlsx-Supplementary_Data_File_S8-Unnamed_1892
Genes (24): ADGRA3, B3GLCT, CDH13, CDIN1, DAB1, DENND6B, ENPP5, ERBB2, FGD2, G3BP2, GFOD1, H2AC25, IER3, MVB12B, NCKAP1, RALA, SGF29, SLC1A1, SLC2A13, SMIM14, SNCAIP, SRPRA, XAF1, ZNF213

Column: 41537_2024_439_MOESM2_ESM.xlsx-Supplementary_Data_File_S8-Unnamed_1893
Genes (27): CCSER2, CPAMD8, CPTP, CROCC, FMN2, FMNL1, GNG12, GPR173, GRIK2, IFT57, JADE1, MED6, MTCL2, MYT1L, NALF2, NFRKB, NIFK, NPIPA1, PRUNE1, REEP6, RETREG1, SMIM20, SPTBN4, ST13, TIMM10B, TMEM245, ZCCHC14

Column: 41537_2024_439_MOESM2_ESM.xlsx-Supplementary_Data_File_S8-Unnamed_1894
Genes (29): CCDC177, CLEC11A, CMTR1, DOCK10, ELOVL4, ETFRF1, JADE1, LINGO2, MALSU1, MAPK13, MCAM, PLD6, PLPP5, PPP4R3B, PRR11, PXYLP1, RBP4, RHOXF2, SLC14A1, SMIM29, SPATC1L, SREK1, TOMM40L, TRIM62, TRMT10C, UGDH, USB1, ZEB2, ZNF106

Column: 41537_2024_439_MOESM2_ESM.xlsx-Supplementary_Data_File_S8-Unnamed_1895
Genes (23): CALML5, CBS, CNTNAP4, DNPH1, ECM1, FAM167A, FUT8, GATD1, INAFM1, LRCH2, LURAP1L, MDC1, MED15, MEX3B, MTERF3, NFKBIZ, NPIPA1, PAK5, PDGFRA, PROZ, TMEM121B, TSPYL5, UTP11

Column: 41537_2024_439_MOESM2_ESM.xlsx-Supplementary_Data_File_S8-Unnamed_1897
Genes (28): ABHD17C, ADCY6, ATG101, CALY, CCSER2, COX20, CYFIP1, EME2, FERMT2, FHOD3, FRS3, GRK3, HSPB2, KCNK2, MLH1, MORC4, NGEF, PAMR1, PKN3, PPP2R2D, RYR1, SCNN1D, SLC24A3, ST6GALNAC5, SZRD1, TENM4, TMEM54, TRMT10C

Column: 41537_2024_439_MOESM2_ESM.xlsx-Supplementary_Data_File_S8-Unnamed_1898
Genes (22): AGER, C17orf78, C1QL3, CFAP126, DMAP1, ERBIN, FAAP100, FHOD3, GCA, GLS2, GNAI3, KCNT1, KLF12, LRRC75B, MFSD2A, PLXNA1, PODXL, REC8, USP2, WWTR1, ZBED8, ZBTB3

Column: 41537_2024_439_MOESM2_ESM.xlsx-Supplementary_Data_File_S8-Unnamed_1899
Genes (24): ANAPC15, ANGPTL4, ANKS3, ARAP2, CAPZA1, CHRDL1, CIMIP2A, DUSP14, EID2B, EMC9, FAXC, GJC1, HTRA1, MCRIP2, MYO6, NANOS3, NSMCE3, NTN4, PCDH1, PDZK1, PTPRZ1, TAMALIN, VPS28, ZNF213

Column: 41537_2024_439_MOESM2_ESM.xlsx-Supplementary_Data_File_S8-Unnamed_1900
Genes (29): AMER2, BBS5, BECN2, BRD4, CFAP36, CIART, COL3A1, CORT, CP, CTTNBP2, CXCR4, CYP2J2, DCAF1, FAM209A, FHOD3, HSPB8, KANSL1, MALSU1, MDFI, NCKAP1, PRMT5, PRUNE2, SMIM15, SRD5A1, ST6GALNAC2, TECPR2, TMEM250, TMEM268, TOX

Column: 41537_2024_439_MOESM2_ESM.xlsx-Supplementary_Data_File_S8-Unnamed_1901
Genes (21): AKT1, C2orf72, CACNA1H, CCSAP, CDK20, CYP27A1, DCLK2, FLRT2, FOCAD, GRAMD1B, KALRN, MAD2L1, MRNIP, NXF2, RBSN, SCN8A, SLC68A1, SYNC, TMEM263, ZNF329, ZNF598

Column: 41537_2024_439_MOESM2_ESM.xlsx-Supplementary_Data_File_S8-Unnamed_1902
Genes (23): ABHD17B, C3orf70, CBR3, CIMIP2A, CUL9, CYSTM1, EXOC5, FAM222A, FBXL2, FER, GATM, GRID1, HDHD5, KITLG, KLHDC8A, LYRM9, MANSC1, NUDT10, PRDM4, REPS2, SKA3, ST3GAL4, TTC28

Column: 41537_2024_439_MOESM2_ESM.xlsx-Supplementary_Data_File_S8-Unnamed_1903
Genes (22): ACE, C17orf58, CIMIP2A, COLGALT1, CYB561D1, DISP3, EFNA1, FBXO2, FMNL1, GADD45G, MAOB, MMD2, NRARP, PCED1A, PDE6B, SLC30A1, SMIM14, SRPRA, SYNPO, TRMT10C, USP2, ZC2HC1A

Column: 41537_2024_439_MOESM2_ESM.xlsx-Supplementary_Data_File_S8-Unnamed_1904
Genes (25): AAR2, ADIRF, BACH2, C1QL3, CCNQ, CYSTM1, DLK1, EFNA2, EFNA3, ETFRF1, FBXO7, GDF10, GSE1, HTRA1, KBTBD6, MTFR1L, NEGR1, OXLD1, PLA2G2E, PLCD1, PPP1R35, PTPRU, RAB39B, SIGLEC6, TLNRD1

Column: 41537_2024_439_MOESM2_ESM.xlsx-Supplementary_Data_File_S8-Unnamed_1905
Genes (26): ACP1, ALKBH4, AZGP1, BBOX1, CACFD1, CAPN5, CDH23, CELF2, DENND2A, DIXDC1, DOK5, DSTYK, FAXC, PCED1A, PIP4P1, PPP1R14C, PPP2R2D, RMP64, RPL39L, SGCE, SHC3, STMP1, STUB1, TAGLN, TMEM240, ZNF557

Column: 41537_2024_439_MOESM2_ESM.xlsx-Supplementary_Data_File_S8-Unnamed_1906
Genes (25): AARS2, AFAP1L2, BRI3BP, CAV1, COP1, DENND6B, DPY19L3, EGLN3, FMNL1, GABRA3, GNG12, IDNK, NDUFAF8, PEX6, PPP2R3B, RIDA, RMC1, RTCA, SLC35F6, SPC24, TUBA4A, USB1, WNK2, ZNF652, ZPR1

Column: 41537_2024_439_MOESM2_ESM.xlsx-Supplementary_Data_File_S8-Unnamed_1907
Genes (22): ACKR1, ADPGK, ARHGAP27, C9orf40, CLGN, CLMP, COLGALT1, CYP4V2, DCHS1, DSTYK, KMT5B, MIEF2, MTCL2, P2RY11, POLR1H, PRAG1, SLC71A2, SUSD6, SYBU, TMEM242, TTC9, TYROBP

Column: 41537_2024_439_MOESM2_ESM.xlsx-Supplementary_Data_File_S8-Unnamed_1909
Genes (22): ANKDD1A, CSDC2, ELOVL7, FN3K, FZD3, GPC2, HIP1R, HNRNPL, KCTD1, LRP8, MAL2, MEST, MRNIP, MTREX, MYO1B, NAXD, RASGEF1A, SCNN1D, SLC17A5, SPON1, TNXB, ZNF598

Column: 41537_2024_439_MOESM2_ESM.xlsx-Supplementary_Data_File_S8-Unnamed_1910
Genes (28): ABHD17B, CCDC78, CCKBR, CIMIP2A, DACH1, DBNL, FAM217B, FLRT2, FOXRED2, GLB1L2, GLUD1, GPR37, GPRASP3, KCTD1, KYAT3, LIMS2, MAN1C1, MINDY3, MSANTD4, NSMCE3, NTMT1, OSBPL7, PCSK2, PIP4P1, PLXNA4, SDHAF4, TCF20, TMEM273

Column: 41537_2024_439_MOESM2_ESM.xlsx-Supplementary_Data_File_S8-Unnamed_1911
Genes (22): CCNO, CNOT9, COQ8B, CROCC, CRYGD, CYP2J2, DTD2, ENTREP2, GDF11, IRF6, MFGE8, MRGBP, MTCL2, NIT2, PAGR1, PLPP4, PLXNC1, PRM3, PRR11, PSMB4, SLC24A3, SREBF1

Column: 41537_2024_439_MOESM2_ESM.xlsx-Supplementary_Data_File_S8-Unnamed_1912
Genes (24): ACKR1, ACSS2, ANKS3, ASF1B, ATAD3B, CIPC, DNAJC18, ERBB4, FLRT2, GATD1, GFOD1, ICA1L, IL23A, LRRC3B, MINDY3, MLXIPL, NQO1, NSMCE3, PRUNE1, RBSN, SOWAHA, ZDHHC14, ZFP36, ZNF415

Column: 41537_2024_439_MOESM2_ESM.xlsx-Supplementary_Data_File_S8-Unnamed_1913
Genes (23): ACTN2, C2CD2, CACHD1, CADPS2, CCHCR1, CCSER2, CDKN3, DAGLA, DPAGT1, DYNLT2B, ELOVL6, EMC3, GCA, GOLGA8A, HUNK, IL23R, IRGQ, LRIG1, MAPK10, OXLD1, PAK3, RPS6KA3, TPGS1

Column: 41537_2024_439_MOESM2_ESM.xlsx-Supplementary_Data_File_S8-Unnamed_1914
Genes (20): AMOTL2, ATP5F1E, CDK7, CFAP90, DIP2C, DLG3, DLG5, DNAJB5, ELK1, HMGXB3, MINDY1, MRNIP, POMZP3, PPP1R3C, SLC38A5, SOX5, SULT1C4, TMEM63C, TNFRSF6B, YEATS4

Column: 41537_2024_439_MOESM2_ESM.xlsx-Supplementary_Data_File_S8-Unnamed_1916
Genes (27): ABHD17C, AGO4, APC, CAPN10, CEP170, DDX3Y, DENND3, EPB41L1, FAM234B, FAXC, GFRA2, HSPB8, ISLR, KDM5D, MAOB, NAXD, NSMCE3, RPRML, SHISAL1, SLC46A1, SPINDOC, UBE2D1, UHRF2, WASHC5, WBP1L, ZNF182, ZNF704

Column: 41537_2024_439_MOESM2_ESM.xlsx-Supplementary_Data_File_S8-Unnamed_1917
Genes (22): AREL1, ASAP2, CIP2A, CLEC2L, DCHS1, DIO2, DSTYK, MAP2K2, MARK1, PGR, RAB9B, RTL8B, SDHAF4, SEMA5A, SFRP1, SLITRK2, SYBU, TIMM22, TMEM263, TYMS, WHR1, YAP1

Column: 41537_2024_439_MOESM2_ESM.xlsx-Supplementary_Data_File_S8-Unnamed_1918
Genes (24): ADGRB3, ALCAM, C1QBP, CACNA1B, CCND1, CRHR1, DENND6B, ELOC, ELP1, FLRT2, FMNL1, GRIA4, MFAP2, NAPG, NEO1, OTX1, PIM2, PIP4P2, RBSN, RILPL1, SDHAF4, SZRD1, TRAF4, TSPYL5

Column: 41537_2024_439_MOESM2_ESM.xlsx-Supplementary_Data_File_S8-Unnamed_1919
Genes (24): ABHD17B, CCNQ, CUL5, DOHH, EHD2, FAAP20, FZD10, IQCK, KIAA0319, MFSD12, PIP4P2, PODXL, PPARG, RIDA, RYBP, SEC31B, SGTB, SH3BP4, SKA3, SLC39A12, TRAF4, TTLL1, VPS37D, ZDHHC22

Column: 41537_2024_439_MOESM2_ESM.xlsx-Supplementary_Data_File_S8-Unnamed_1923
Genes (20): ADSS1, COP1, DGAT2, DUSP4, ECPAS, ERO1A, FKBP1C, GAREM2, GRIK2, HID1, LASP1NB, MYOC, NOVA1, PAGR1, PAIP2B, PTTG2, RPRM, SDHAF4, SEMA3F, TRIM77

Column: 41537_2024_439_MOESM2_ESM.xlsx-Supplementary_Data_File_S8-Unnamed_1924
Genes (21): ACSS2, AMPH, AREL1, CADPS, CCDC78, EMC8, HJURP, IER3, ITGA3, KMT2E, LMO1, MFSD12, NECTIN2, NTRK3, PIEZO1, PIP4P1, PLPP5, RIMS4, RMC1, STAT3, SZRD1

Column: 41537_2024_439_MOESM2_ESM.xlsx-Supplementary_Data_File_S8-Unnamed_1925
Genes (25): ABCA6, ABHD17B, CAP1, CBS, CDCA2, DPY19L3, FSCN3, GPR173, HILPDA, HOXB7, IGSF11, KCTD1, KLF11, KRTAP2-2, MAP4K2, MBOAT2, MSANTD3, PIP4P1, PRR3, STK39, TCAF1, TRIM36, TSSK3, ZDHHC21, ZNF462

Column: 41537_2024_439_MOESM2_ESM.xlsx-Supplementary_Data_File_S8-Unnamed_1927
Genes (22): ASCL1, BBS5, BCAS4, CACNA2D1, CFAP36, CHDH, CLEC4G, CNDP1, DCHS1, EIF3D, ELOA, GJA1, IQGAP1, LINGO1, NMNAT2, NSMCE3, PLEK, RABL2A, RMC1, SLITRK1, TCF19, ZNF532

Column: 41537_2024_439_MOESM2_ESM.xlsx-Supplementary_Data_File_S8-Unnamed_1928
Genes (23): CCNI2, DDX3Y, DLG3, ELFN2, EZH2, HACE1, IGIP, KRT222, LY86, MEGF10, MKNK2, NUDT1, ODF2, PCSK9, PLEKHM1, RETREG1, SAP25, SHROOM2, SLC12A7, TMEM245, TNFSF9, WHR1, ZCCHC14

Column: 41537_2024_439_MOESM2_ESM.xlsx-Supplementary_Data_File_S8-Unnamed_1929
Genes (20): COA7, DLG5, FAXC, KANK1, KMT5A, LIG4, LMO4, LNX1, LRRD1, NSD3, P2RY11, PDGFRB, PDK3, RIPPLY2, SET, TACC3, TIMP4, TULP4, ZNF23, ZPR1

Column: 41537_2024_439_MOESM2_ESM.xlsx-Supplementary_Data_File_S8-Unnamed_1930
Genes (26): ATP5MC1, C1QTNF12, CAPN10, CDC45, CIT, COL5A2, EFEMP1, ELOC, FBLN1, GABRA2, KPNA5, LIFR, MDN1, MPC1, MRNIP, MRPL58, NAT16, NEMP1, PANK4, RFTN2, TEAD4, TMEM268, TSPAN6, UBE2T, UBR5, WNT7B

Column: 41537_2024_439_MOESM2_ESM.xlsx-Supplementary_Data_File_S8-Unnamed_1934
Genes (23): ABHD17B, BORCS7, BRINP2, COX20, CRACD, DIPK2A, EPHB3, FAM53B, JAKMIP2, KYAT3, LDHD, LNX1, MEIS1, MEX3B, MKNK1, MTERF2, TMEM108, TMEM121B, TRAF3, TTC9, UTP11, VPS50, ZSWIM8

Column: 41537_2024_439_MOESM2_ESM.xlsx-Supplementary_Data_File_S8-Unnamed_1935
Genes (26): ADD2, ADGRA3, ANGPTL2, APOLD1, ATAD3B, CALCOCO1, DSTYK, EBF4, ESS2, FOXM1, KCND3, LTBP1, MEIS2, MON1A, MUSTN1, NCAPH, PDE9A, PPP1R14C, PRR19, PRR3, RAB34, SGF29, STK39, TRIM27, VPS9D1, ZNF711

Column: 41537_2024_439_MOESM2_ESM.xlsx-Supplementary_Data_File_S8-Unnamed_1936
Genes (23): CALN1, CAPRIN2, CCDC181, CDK7, DDX3Y, DEDD2, DIPK2A, FEZF2, FN3K, GSDMB, KCTD1, NOTCH3, NUF2, PAK5, PRKCZ, RBSN, SAMTOR, SDHAF4, SLC25A18, SLC29A4, SRGAP2B, TMEM231, UPK3A

Column: 41537_2024_439_MOESM2_ESM.xlsx-Supplementary_Data_File_S8-Unnamed_1937
Genes (22): AAR2, CDH4, EMC4, FAM209A, GCHFR, GPR12, INCENP, LAMC1, LIN52, LYN, NUDT10, PLCH2, PRICKLE2, RRAD, RXRA, SLC38A3, TEAD1, TNFRSF10B, TOX2, TRIM32, USB1, VPS37D

Column: 41537_2024_439_MOESM2_ESM.xlsx-Supplementary_Data_File_S8-Unnamed_1938
Genes (24): CCDC88A, CIART, DDX3Y, DDX5, DMAC1, FAM217B, FERMT2, FGF2, GPR153, LYRM7, MINDY3, NR1H4, NSMCE3, ORC1, PNMA2, PPP1R1A, PPP4R3B, PTPRM, RGCC, RGMB, SLC7A11, SMIM14, TMEM250, TMEM268

Column: 41537_2024_439_MOESM2_ESM.xlsx-Supplementary_Data_File_S8-Unnamed_1939
Genes (23): AAR2, CBS, DNALI1, ECHDC3, ELP1, HR, JAG2, KIAA1671, LRRC8B, MICU2, MYORG, NES, PAK6, SH3GL1, SMIM14, SYNC, TAC1, TERT, TIPE3, TMEM242, ZBTB14, ZGLP1, ZPR1

Column: 41537_2024_439_MOESM2_ESM.xlsx-Supplementary_Data_File_S8-Unnamed_1940
Genes (26): C2orf80, CBARP, CDH11, CEP164, DPF1, FOCAD, GALNT18, GATA2, GPAT4, INIP, KANSL2, KIF23, KPTN, MFSD12, MPLKIP, MTFR1L, NOL4L, NR2F2, PRMT8, RASGRP2, RBSN, SNCAIP, STAG1, UTP14C, VCF1, ZEB1

Column: 41537_2024_439_MOESM2_ESM.xlsx-Supplementary_Data_File_S8-Unnamed_1941
Genes (25): ADAM23, CNDP1, CSDC2, CYBA, DENND6B, ERG28, FBXL6, FN3K, GJB1, GNAI2, GUF1, HNRNPCL1, KANSL2, LRRC49, MAN1C1, MFSD12, MTCL2, NCBP3, NIPSNAP2, SDHAF4, SEMA6C, SFT2D2, TBC1D10A, TRMT10C, ZDHHC21

Column: 41537_2024_439_MOESM2_ESM.xlsx-Supplementary_Data_File_S8-Unnamed_1942
Genes (24): AGO4, DCN, DENND6B, EFCAB14, FLT1, GUF1, HS3ST1, MTCL2, NCAN, NXPH1, PGGHG, PTPN12, RPS19, RUNDC3B, SLC30A1, SLC7A8, SMIM14, SNU13, TCF20, TMEM178B, TRMT10C, USB1, WASHC5, ZNF704

Column: 41537_2024_439_MOESM2_ESM.xlsx-Supplementary_Data_File_S8-Unnamed_1944
Genes (20): AGO2, AKAP6, CACNA1B, CDKN3, DCPH1, FAM229B, GABRA1, GINM1, GUCY1A1, MERTK, NDC1, POLR3F, PYM1, RGS2, RPL29, SEMA4G, SFRP2, TMEM250, TMPRSS5, TRPV1

Column: 41537_2024_439_MOESM2_ESM.xlsx-Supplementary_Data_File_S8-Unnamed_1946
Genes (22): C15orf61, CCDC3, CFAP126, CHRDL1, CLOCK, COA6, DUSP26, EGLN1, EIF2S3B, ELP1, EXOC6B, LHFPL6, LNX1, NDOR1, NXPH3, PA2G4, PAK6, PYCARD, RAE1, SH3TC2, SYT17, USB1

Column: 41537_2024_439_MOESM2_ESM.xlsx-Supplementary_Data_File_S8-Unnamed_1950
Genes (21): CFTR, COQ8B, CPTP, DNAJC15, DUSP26, ENPP5, EPM2A, ERN1, FAM222B, FN3K, GRID1, ICA1, ITGB8, MEX3B, MINDY3, PLPPR5, RTCA, SKA3, SRPRA, TTLL1, ZC2HC1A

Column: 41537_2024_439_MOESM2_ESM.xlsx-Supplementary_Data_File_S8-Unnamed_1951
Genes (21): ABHD17A, ATP5MF, CD5, CFAP36, CNOT9, DMAC1, ELFN2, INHBB, MT1G, PCDH17, PYCR1, SCNN1D, SNAP23, SNX7, TAF4, TAOK3, TMEM132B, TOX2, TRO, TULP4, VSIR

Column: 41537_2024_439_MOESM2_ESM.xlsx-Supplementary_Data_File_S8-Unnamed_1953
Genes (20): ABHD17C, CBS, CCSER2, COQ8B, DENND6B, DOCK4, DPAGT1, GNA12, GPR17, LRRC17, LYRM7, MAOB, MTMR9, NEURL1B, OTUD3, PPP1R9A, SORCS1, STK39, TMEM38A, TRAF3IP3

Column: 41537_2024_439_MOESM2_ESM.xlsx-Supplementary_Data_File_S8-Unnamed_1954
Genes (22): AHI1, CA4, CCN2, CNTNAP2, CRTAC1, CTTNBP2, CYFIP1, DHX34, KANSL2, MSANTD3, MYO6, NRIP2, PAK6, PCDH1, PTCHD1, PTPRM, SHISA2, SKI, SLC6A6, UBE2T, VEPH1, ZPR1

Column: 41537_2024_439_MOESM2_ESM.xlsx-Supplementary_Data_File_S8-Unnamed_1956
Genes (22): C2orf72, CCP110, DMXL2, ECHDC2, ELFN2, FAM234B, FEM1A, FEZF2, FKBP10, GSK3A, IL34, MAOB, OR8D2, ORC6, PCSK2, PRSS3, RPL23A, SLC12A9, SLC25A41, SMIM17, SOX12, TMEM97

Column: 41537_2024_439_MOESM2_ESM.xlsx-Supplementary_Data_File_S8-Unnamed_1957
Genes (20): ALDH7A1, BORCS6, CHAT, CSDC2, DESI2, GALNT16, GARIN5A, GSTM3, HACD2, IGFBP4, MEX3D, MSI1, PLPP7, PLXNA2, RPL13, SLC7A14, SNX7, TTC9, VPS9D1, ZCCHC14

Column: 41537_2024_439_MOESM2_ESM.xlsx-Supplementary_Data_File_S8-Unnamed_1958
Genes (19): ABCG2, ABLIM3, CHST3, DDTL, DNMT3B, EDF1, FAM110B, FOCAD, IFT172, KIF23, NOTCH3, NRARP, RAPGEFL1, RPL23, SMPD3, SRPRA, TMEM268, VIPAS39, ZNF711

Column: 41537_2024_439_MOESM2_ESM.xlsx-Supplementary_Data_File_S8-Unnamed_1959
Genes (20): ADAP1, CCSER2, CNOT9, CTTNBP2, DNAJC18, EGLN1, FAM234B, GDF11, KMT5B, LMBR1L, LYRM9, MAOA, MED28, MINDY3, MRNIP, MTARC1, NCBP3, PLPP5, PLXNC1, PUF60

Column: 41537_2024_439_MOESM2_ESM.xlsx-Supplementary_Data_File_S8-Unnamed_1960
Genes (21): BRINP3, CMTM6, CRTAC1, DNAJB5, GID8, INHBB, LRIG1, LRRC3B, MOSMO, PDLIM7, PRAG1, PSMB1, PTDSS1, PWP2, RBSN, SORL1, SOX15, SYNC, TRADD, TSPOAP1, WSCD1

Column: 41537_2024_439_MOESM2_ESM.xlsx-Supplementary_Data_File_S8-Unnamed_1961
Genes (22): A2M, ALKBH6, CDCA7, CPEB3, DCPH1, EID2B, FAM110B, FLRT2, GCSAML, GINM1, LARGE1, LTF, MARK1, MPRIP, PAM, PCED1A, PIP5K1B, PPP2R2D, RAPGEFL1, SHISA7, TMPRSS7, VWF

Column: 41537_2024_439_MOESM2_ESM.xlsx-Supplementary_Data_File_S8-Unnamed_1962
Genes (24): ADIRF, ALCAM, BEST1, CCSER2, CENPA, DCLK1, DNAJC18, DOK5, KCNRG, KIAA1549L, LRATD1, MYEF2, NKX6-2, NOA1, NOL4L, PCED1A, PPP1R14A, PTGFRN, SMIM11, SMIM14, SYN1, TERF2IP, TIMM10B, ZNF540

Column: 41537_2024_439_MOESM2_ESM.xlsx-Supplementary_Data_File_S8-Unnamed_1964
Genes (20): ADAM22, BMP7, CAVIN1, CCHCR1, CDH24, CHRDL1, DNPH1, DPAGT1, EIF3A, KCND3, KCNG1, LIG4, RARA, SDK1, SHC2, SOCS7, STRIP1, VSIR, ZBTB12, ZNF821

Column: 41537_2024_439_MOESM2_ESM.xlsx-Supplementary_Data_File_S8-Unnamed_1965
Genes (21): APOLD1, ASIC1, CRIP3, CYBA, EFNA2, EIF3B, MRC2, NT5E, OR4X2, PARM1, PLA2G4C, PTPRE, RAMP2, RETREG1, SLC15A2, SLC16A2, SYNC, TAFA1, TCAF1, TNNT2, ZBTB22

Column: 41537_2024_439_MOESM2_ESM.xlsx-Supplementary_Data_File_S8-Unnamed_1966
Genes (20): CDC7, CDRT4, ELAC2, FAM169A, GNG12, MASP1, MTFR1L, PAK5, PPP1R3C, PRAG1, RBSN, RPS6KA5, SC5D, SHROOM1, SPTAN1, TMEM245, TRIQK, TTC28, XAF1, ZNF532

Column: 41537_2024_439_MOESM2_ESM.xlsx-Supplementary_Data_File_S8-Unnamed_1967
Genes (25): BIRC5, CPTP, ECPAS, EHD2, EVC, GPC6, GRM4, LRRN1, MAPK6, MASP1, MYO5B, PAK5, PDGFD, PPP1R9A, PRCD, SCN1A, SDC1, SOX9, SRD5A1, TMEM198, TMEM248, TRIM62, TTC9, ZBTB12, ZNF821

Column: 41537_2024_439_MOESM2_ESM.xlsx-Supplementary_Data_File_S8-Unnamed_1969
Genes (22): AP1S2, AURKA, C2CD5, FAM209A, FN3K, GDAP1L1, GNAL, KCTD1, MKI67, MTCL2, NELFCD, PRELID3B, RAB3IL1, RCC2, SCNN1D, SHC2, SLC13A3, SLC1A5, SOX15, TCIM, TRIM36, VPS9D1

Column: 41537_2024_439_MOESM2_ESM.xlsx-Supplementary_Data_File_S8-Unnamed_1971
Genes (23): ADGRL3, AQP11, CDH24, CKAP2L, CNN1, COA6, FLT3, FN3K, LDLRAD4, MOBP, MRGBP, MTCL2, PBDC1, PSMB2, RASAL1, RIN1, SAP30L, SPEG, SYNM, TIGAR, TMEM204, TRO, ZBTB12

Column: 41537_2024_439_MOESM2_ESM.xlsx-Supplementary_Data_File_S8-Unnamed_1972
Genes (20): BEND5, CEP15, COLGALT2, CYSTM1, DTX1, HILPDA, KCNRG, MED28, PLA2G4C, PSMB3, RAE1, RBP4, RETREG1, SORL1, SPATA2L, STK39, TMEM242, TRPC1, TRPV1, ZNF106

Column: 41537_2024_439_MOESM2_ESM.xlsx-Supplementary_Data_File_S8-Unnamed_1973
Genes (20): ANKRD34B, BRD3OS, CACNA2D1, DESI2, DNAJC18, ELOA, FAM209A, FGF2, GFRA2, LUM, MEX3A, MFSD12, MMP15, PCDH1, PSMB7, SCARA3, SMIM15, TTC9, VDAC1, YAP1

Column: 41537_2024_439_MOESM2_ESM.xlsx-Supplementary_Data_File_S8-Unnamed_1975
Genes (19): AP5Z1, CDC7, CFAP97, COX20, GNG5B, GPR83, HSPB2, IQSEC2, JADE1, L3MBTL1, MRM2, PLCB1, PPP2R5C, PRUNE1, PSMA4, SLC46A1, SPR, USB1, ZDHHC22

Column: 41537_2024_439_MOESM2_ESM.xlsx-Supplementary_Data_File_S8-Unnamed_1976
Genes (21): ABHD17B, ADAM9, ADAMTS1, AHI1, BBS7, CACFD1, CAPNS1, CIMIP2A, COA6, GTF2H5, HHATL, IER5, KANSL3, MRPL57, MXD3, NOA1, NTN1, PRSS3, SDHAF4, SOCS3, SSX2IP

Column: 41537_2024_439_MOESM2_ESM.xlsx-Supplementary_Data_File_S8-Unnamed_1977
Genes (21): AAR2, CAPN1, DFFB, H2AC25, HNRNPCL1, IL17RD, KLF5, LIMCH1, LRP4, MAOB, MRM2, NIPSNAP2, SLC1A5, SOX8, SRC, SREK1, TAGLN, TMA7, USP2, UTP4, ZFP90

Column: 41537_2024_439_MOESM2_ESM.xlsx-Supplementary_Data_File_S8-Unnamed_1978
Genes (25): AARS2, ACACA, BACH2, CASTOR1, CDH20, CFAP126, CLEC3B, COQ8B, DGKA, DNAJC18, DNPH1, EEF2, EFS, EIF2S1, ERBIN, FAM222A, HNRNPA1L2, KIAA1549, MBOAT2, MMP15, MVB12B, POMGNT2, RIDA, TTC9, TUBB6

Column: 41537_2024_439_MOESM2_ESM.xlsx-Supplementary_Data_File_S8-Unnamed_1979
Genes (20): BRDT, CACNA2D1, CHIC1, DGCR6, DNAJC18, GABRA2, GALNT16, HES1, LPL, MTMR9, NES, NOL4L, NOVA2, PRSS16, RABIF, RAPGEFL1, TM6SF1, TMEM121B, TRIM36, ZCCHC3

Column: 41537_2024_439_MOESM2_ESM.xlsx-Supplementary_Data_File_S8-Unnamed_1982
Genes (21): ABHD17A, COL3A1, CRTAC1, DTX1, FAM219B, FAM229B, FOCAD, GRID1, HILPDA, HYCC2, IL17RD, KIZ, NAPRT, PTGFRN, RASGRP3, RAVER1, RETREG3, SEMA3A, SIPA1, SLC25A33, SLC44A5

Column: 41537_2024_439_MOESM2_ESM.xlsx-Supplementary_Data_File_S8-Unnamed_1983
Genes (24): BIRC5, CDKN3, COL4A2, CORO7, CSDC2, CYP4X1, DIP2C, DNAJC18, ELF3, EMC8, EPCAM, ERBIN, IKBKB, INAFM1, LMO1, ORAI2, PAXX, PRKCG, RMP64, SRC, TIMM10B, TRAM1L1, USB1, ZDHHC22

Column: 41537_2024_439_MOESM2_ESM.xlsx-Supplementary_Data_File_S8-Unnamed_1985
Genes (24): AGO1, ARC, CENPH, COLGALT1, DDTL, EML1, GABRA4, KMT5C, MALSU1, MRNIP, NDP, NECTIN1, NYNRIN, OMG, PCNX4, PDLIM4, PEG10, PHLDA1, PPP1R3C, PPP4R3B, SINHCAF, SLC4A4, SPATA2L, ZBTB14

Column: 41537_2024_439_MOESM2_ESM.xlsx-Supplementary_Data_File_S8-Unnamed_1987
Genes (19): ABHD17A, ATXN7, BACH2, BCAT1, C20orf204, COL1A2, DDTL, ECPAS, HNRNPA1L2, NEURL1B, PARD6B, PCDH1, POMZP3, ROBO1, SLC43A2, SOX15, TBPL1, TMEM35B, TMEM38A

Column: 41537_2024_439_MOESM2_ESM.xlsx-Supplementary_Data_File_S8-Unnamed_1988
Genes (24): BDH1, CCDC24, COP1, DDX25, ELOC, FEM1A, GCA, GPATCH11, INKA1, ISL1, MAGI1, MRPL57, NOTCH4, PAGR1, PALD1, PARM1, PCSK2, RETREG1, RGN, SOX10, SYT1, VWA1, ZBTB18, ZPR1

Column: 41537_2024_439_MOESM2_ESM.xlsx-Supplementary_Data_File_S8-Unnamed_1990
Genes (23): ABCC8, BEND6, CRY1, DHRS11, EHBP1L1, FAXC, FGF11, FLRT2, GUCD1, HSPB6, KMT2E, LNX1, MEIS3, MTFR1L, NSD2, NSD3, PDE1A, PDE4D, RBSN, SLC38A5, SLC45A1, TEAD1, VPS9D1

Column: 41537_2024_439_MOESM2_ESM.xlsx-Supplementary_Data_File_S8-Unnamed_1991
Genes (19): CACHD1, CD276, CDO1, DAZAP2, DNAJC18, FAM209A, LMO1, MARK1, OXLD1, P2RY11, PARD6A, RAVER2, RILP, SGF29, SPACA6, SYNC, TP73, TSPAN6, UBE2T

Column: 41537_2024_439_MOESM2_ESM.xlsx-Supplementary_Data_File_S8-Unnamed_1993
Genes (27): ACKR3, ADGRL3, APOLD1, BABAM2, BIRC6, CCN2, ELOVL4, FARP1, KRT222, MCRIP2, NDFIP1, NRARP, PAGR1, PAK3, PHRF1, PIK3R3, RASA3, RBPJL, RBSN, SEMA6C, SRPRA, SYT9, TMA7, TMEM145, TMEM248, TMEM47, ZC2HC1A

Column: 41537_2024_439_MOESM2_ESM.xlsx-Supplementary_Data_File_S8-Unnamed_1994
Genes (22): ACP7, ANKS3, ATP5MF-PTCD1, BCAT1, CABLES1, COA6, DHRS3, EGLN1, ERBIN, FN1, GCC1, IRF7, KLHDC8A, LIMCH1, LRRN2, NKAPD1, PARM1, SGF29, SLC25A33, TIAM1, TRO, ZNF598

Column: 41537_2024_439_MOESM2_ESM.xlsx-Supplementary_Data_File_S8-Unnamed_1996
Genes (20): ALCAM, ASPM, BAG5, EMX1, GATM, HR, LRRD1, MTFR1L, MYO5B, NFATC2, PAK5, PNMA8B, RAMP2, SLC1A1, SLC27A5, SMIM14, STARD5, VANGL2, WHRN, WWC2

Column: 41537_2024_439_MOESM2_ESM.xlsx-Supplementary_Data_File_S8-Unnamed_1998
Genes (21): ANKS3, ATP5F1E, ATP8B2, CDO1, DMTN, ECE2, ELOA, ERBB2, FMNL1, FOXRED2, GTF2H5, MAOA, MRPL57, PLS3, RBP4, SPACA9, SQSTM1, SRGAP1, TRAF4, TUFM, UGDH

Column: 41537_2024_439_MOESM2_ESM.xlsx-Supplementary_Data_File_S8-Unnamed_1999
Genes (24): ACTN2, ANKS3, CIPC, DTL, DTNB, ELN, GPAT4, HNRNPLL, KLHL2, MPC1, MRPL58, OPHN1, OSER1, PER3, RASL11B, RETREG3, RFLNB, RPL11, SYNC, TMEM250, TMEM47, TPGS1, TRAF6, VILL

Column: 41537_2024_439_MOESM2_ESM.xlsx-Supplementary_Data_File_S8-Unnamed_2000
Genes (22): AAR2, COL6A1, CRACD, DHRS3, FADD, FAM161B, GABRB2, GLMP, HEYL, ITGB4, LFNG, LYSET, PLS3, PYCR3, RABL6, RHOXF1, SH3PXD2B, SPINDOC, SPRR4, TULP4, UBTD2, VPS37D

Column: 41537_2024_439_MOESM2_ESM.xlsx-Supplementary_Data_File_S8-Unnamed_2002
Genes (21): ASAP2, ASIC1, CACNG4, CCN2, CFH, DHX16, FAM209A, GJC1, GTPBP1, LRRC23, MTERF2, PIDD1, PLPP1, POMP, SH3PXD2B, SLC29A4, SLC60A1, SMARCA1, SPTSSB, TTC9, WNT7B

Column: 41537_2024_439_MOESM2_ESM.xlsx-Supplementary_Data_File_S8-Unnamed_2004
Genes (22): ADGRB3, APP, BRD3OS, BRI3BP, CAPN5, CNNM1, DAB2IP, DTD2, DTX1, ELAVL2, MSANTD4, MYORG, NAXD, NKAPD1, NRN1, PCDH7, PDE4A, RSPO4, SPNS2, TSSK3, UBALD2, ZBTB12

Column: 41537_2024_439_MOESM2_ESM.xlsx-Supplementary_Data_File_S8-Unnamed_2005
Genes (22): AAR2, ACTN2, ASIC1, ASTN2, CNNM1, DUSP4, FDX2, FZD3, GRIP1, IGSF11, MACF1, MCRIP2, MVB12B, MYBPC1, PHLDA1, PTGR2, PTPRR, RMP64, SHC2, STUM, TUBB6, ZFP90

Column: 41537_2024_439_MOESM2_ESM.xlsx-Supplementary_Data_File_S8-Unnamed_2006
Genes (20): C18orf54, CDO1, COL1A2, CRACDL, CTTNBP2NL, DCLK1, EPAS1, GUCD1, KDM5D, MCF2L2, MEX3A, MMP17, NDP, PALD1, REC8, SLC25A27, SMO, SPRING1, TBL3, ZBED11

Column: 41537_2024_439_MOESM2_ESM.xlsx-Supplementary_Data_File_S8-Unnamed_2007
Genes (25): BHLHE40, CD163L1, COL6A1, COQ8B, CYBA, DLG3, DNAJC18, EMC9, FZD3, IFT57, KMT5A, MICU2, MTCL2, NDP, NIT2, PCSK9, RAPGEFL1, SPRING1, STK38, TRIM69, USP31, ZCCHC3, ZFR2, ZNF532, ZNF704

Column: 41537_2024_439_MOESM2_ESM.xlsx-Supplementary_Data_File_S8-Unnamed_2008
Genes (24): ADGRL3, AP1S2, ASB5, ASCL1, CACNG4, COP1, CPNE9, ELP1, EWSR1, HACD2, INPP5D, MFAP4, MRPL57, MYEF2, MYORG, NOP9, PHAX, POMGNT2, ROM1, SELENOI, SPATA2L, STK39, TMEM54, ZSWIM8

Column: 41537_2024_439_MOESM2_ESM.xlsx-Supplementary_Data_File_S8-Unnamed_2009
Genes (20): AHNAK, ALPL, CBS, COLGALT1, CSDC2, DENND6B, FRZB, HK2, MAOB, MPLKIP, MTFR1L, NKAP, PLXNA1, RAB33B, RHOJ, SELENOS, SLC29A4, SRPRA, STMP1, TIMM10B

Column: 41537_2024_439_MOESM2_ESM.xlsx-Supplementary_Data_File_S8-Unnamed_2010
Genes (20): ABCB7, APOE, BCAS4, CACNA1I, CASQ1, CHGB, DNAJC18, FKBP1C, GNG12, HIF3A, MRPL57, MTERF3, NIFK, PRUNE1, PTH1R, RPP25L, SARAF, SMIM29, TSNAX, VWF

Column: 41537_2024_439_MOESM2_ESM.xlsx-Supplementary_Data_File_S8-Unnamed_2011
Genes (21): ANTXR1, CCDC177, CDH13, CIBAR1, CILK1, COL5A3, DTX3, ERO1A, ETNK2, MCAM, MRPL57, MXD3, NREP, OBSCN, ORC6, PCP4L1, TMEM163, TMEM47, TRAPPC11, ZNF23, ZNF711

Column: 41537_2024_439_MOESM2_ESM.xlsx-Supplementary_Data_File_S8-Unnamed_2012
Genes (20): ALS2CL, AMT, APBA2, CFAP36, COL4A1, CRACD, DTX3L, EGLN1, FAM241B, HTRA1, MYO18A, NOP9, NUDT11, PGM5, PIRT, SREK1, STK39, TLNRD1, TMEM250, TPST1

Column: 41537_2024_439_MOESM2_ESM.xlsx-Supplementary_Data_File_S8-Unnamed_2013
Genes (20): AFF3, CALHM4, CAMSAP3, CBS, COL26A1, FCHO1, FOXL2, NDP, NECTIN2, NETO2, P2RY11, PLPP7, PTPRR, S100A8, SFRP1, SMARCE1, TRO, VWC2, ZACN, ZFYVE16

Column: 41537_2024_439_MOESM2_ESM.xlsx-Supplementary_Data_File_S8-Unnamed_2014
Genes (21): ADGRL3, ARC, BORCS6, DIO2, EPB41L4B, FAM217B, HLA-F, MYRIP, NAXD, P3H1, PIP4P1, POMZP3, RALY, RGMB, SMARCA1, SPON1, TNF, TOX3, VPS37D, YAP1, ZNF711

Column: 41537_2024_439_MOESM2_ESM.xlsx-Supplementary_Data_File_S8-Unnamed_2016
Genes (20): ANGPTL4, ASPM, CAMP, CIMIP2A, CYSTM1, EBF4, FAM171A2, FHOD3, HACD2, LNP1, NAXE, ODF2, RAPGEF3, REC8, SC5D, SNX7, TAGLN, TEAD1, TNFSF10, ZMAT3

Column: 41537_2024_439_MOESM2_ESM.xlsx-Supplementary_Data_File_S8-Unnamed_2017
Genes (22): ABCC8, ATP5MF-PTCD1, CRACD, DGKE, DNAJC18, EML1, FANCD2, GINM1, GPC2, KMT5B, LRIG1, MTCL3, NPR2, RASL11B, RAVER1, RELA, SGF29, SMARCA1, TGFA, TNFRSF11B, ZBTB22, ZSWIM7

Column: 41537_2024_439_MOESM2_ESM.xlsx-Supplementary_Data_File_S8-Unnamed_2018
Genes (25): ACKR1, APOC1, CIMIP2A, CWC25, DECR2, DSTYK, DYRK4, EGLN1, FAM209A, GAS1, GCN1, KRAS, LARGE1, MALSU1, MFSD12, MRPL58, NR2F1, ORC6, PCNX4, PTTG1, RAB13, TAGLN, TMA7, TTC9, UBE2C

Column: 41537_2024_439_MOESM2_ESM.xlsx-Supplementary_Data_File_S8-Unnamed_2021
Genes (24): AAR2, ADGRA3, AMDHD2, BOC, CALM2, CDKN2B, DOC2A, GMCL2, GUCD1, KPTN, MRLN, NOL4L, NUSAP1, PPP4R3B, PSMD1, PTPRU, RILPL1, SLC45A1, SPC25, TMEM121B, TMPRSS5, TTLL1, TUBB6, ZSWIM9

Column: 41537_2024_439_MOESM2_ESM.xlsx-Supplementary_Data_File_S8-Unnamed_2022
Genes (20): ALCAM, CAMK2N2, COLQ, COX20, CTSL, ERC1, FCHO1, HNRNPAB, LNX1, LRRC63, MSI1, MTCL2, MTFR1L, MVB12B, SLC29A4, TKTL1, TPST1, TSPOAP1, ZMAT3, ZNRF3

Column: 41537_2024_439_MOESM2_ESM.xlsx-Supplementary_Data_File_S8-Unnamed_2024
Genes (20): BCR, BGN, CCN2, CD276, COX20, HIF3A, HSPB8, LAYN, MANSC1, MYO18A, PCNT, POLR3F, PSMD5, RAPGEFL1, RIDA, SLC8A1, SSX4B, VPS37D, VPS9D1, ZDHHC1

Column: 41537_2024_439_MOESM2_ESM.xlsx-Supplementary_Data_File_S8-Unnamed_2025
Genes (19): AGPS, C1QA, CCN1, CEP15, CTTNBP2, HECTD4, KMT2E, MAOB, MINDY1, NRARP, NSMCE3, PDPN, POMGNT2, RAB39B, SLC24A2, TNFRSF19, TPX2, VANGL2, ZNF182

Column: 41537_2024_439_MOESM2_ESM.xlsx-Supplementary_Data_File_S8-Unnamed_2026
Genes (27): AFF3, AMY2B, CCDC177, CD276, COL6A2, ECPAS, EMC9, ERBB2, FJX1, FMNL1, GIPC1, GPR37, INAFM1, JADE1, JAKMIP2, LRRD1, NCAM2, PF4, SIDT1, SMIM5, SOWAHA, SOX5, SPRTN, TMA7, TULP4, YPEL1, ZBTB18

Column: 41537_2024_439_MOESM2_ESM.xlsx-Supplementary_Data_File_S8-Unnamed_2028
Genes (21): AKAP6, CACNB2, CCDC88A, CCN1, CDC6, CTTNBP2NL, DFFB, EIF3C, FABP7, FAM228B, FN3K, IGFBP2, MS4A3, NECTIN2, OXLD1, RETREG3, SLC68A1, THAP12, TRIM69, UHRF1, ZC2HC1A

Column: 41537_2024_439_MOESM2_ESM.xlsx-Supplementary_Data_File_S8-Unnamed_2030
Genes (20): CTSL, CYBA, EML1, EXOC6B, FKBP1C, GLT1D1, GTF3C4, KCNG1, LRIG1, MRGPRF, MT1G, NPR2, PPP2R2D, PRELID3B, RANBP9, SNX22, TBL3, TSPAN18, WWC1, ZSWIM6

Column: 41537_2024_439_MOESM2_ESM.xlsx-Supplementary_Data_File_S8-Unnamed_2031
Genes (20): ADHFE1, BACH2, CASTOR1, CNOT9, COL4A1, DRC4, EGLN1, ELFN2, ITGB1BP1, NOL4L, PAM, ROM1, RYR3, SOX9, SRC, ST3GAL2, TOX2, TRIM3, TRO, ZBTB18

Column: 41537_2024_439_MOESM2_ESM.xlsx-Supplementary_Data_File_S8-Unnamed_2034
Genes (21): BACH2, CBS, CDH13, CPXM2, CXADR, DNAJB5, FKBP10, FN1, FN3K, FOXRED2, IL33, MLN, NAXD, NPR3, PKMYT1, PPM1L, PRELID3B, PWP2, UBR2, VAX2, WDR73

Column: 41537_2024_439_MOESM2_ESM.xlsx-Supplementary_Data_File_S8-Unnamed_2035
Genes (22): AMOTL2, ATP5F1E, BAMBI, COLEC12, DUSP2, EBF4, FAM209A, GAS2L3, GRIA3, HACD2, IFT172, MATR3, MTREX, PAXX, PBK, PLPBP, PLS3, RDX, RIDA, SCARA3, SMIM19, ZNF776

Column: 41537_2024_439_MOESM2_ESM.xlsx-Supplementary_Data_File_S8-Unnamed_2036
Genes (22): APOLD1, AS3MT, ASIC1, COA4, COX20, DNAJC18, DOP1A, FEM1A, KCNG1, KCNK4, KLRD1, KMT2E, MAPK8IP2, NCOR2, NDC80, PDK3, PDLIM3, RIDA, SMIM15, STRIP2, TRNP1, UNC13B
